Paper: PMC11488627
Source: Rummagene, which extracts columns of genes from supplementary tables. Genes are given as human symbols even where the study used another organism, and not in the table's order.

Column: PCN-78-405-s001.xlsx-ST2-Affected_gene
Genes (5): RFC1, ATXN3, ATXN8, ATXN10, DMPK

Column: PCN-78-405-s001.xlsx-ST6-Gene
Genes (648): ANKIB1, SLC8A1, MKLN1, RPTOR, DYRK1A, DEPTOR, ANKRD28, NTRK2, FAIM2, CDH18, ME1, OR2L13, ST7, DAPK1, DNAH7, ABI3BP, PUM1, ZDHHC2, GABRA5, SPAG16, LRBA, DNM1, ADAM19, CA10, CCSER1, PCDH15, GABRA2, NMNAT2, BCAS3, MICAL3, TESK2, TBC1D9, NFAT5, AOPEP, ZDHHC14, ARK2N, OPCML, USP43, PRKN, SH3PXD2B, LRRC4C, CDK19, ZNF462, NF1, HECW2, TMEM163, RALGAPA1, PIBF1, MAN1A2, TMEM132B, HS6ST3, TIAM2, C1orf21, BTAF1, SNCA, SHROOM3, SH3GL1, STAG1, FARP2, NEGR1, SLC38A9, KCNQ3, HLCS, SEZ6L, GABBR2, LRRK1, EPC2, TOP6BL, SEMA6D, DLG2, ITSN2, ABCA10, TRIM44, BCL11A, BIRC6, PSD3, INPP5F, NKAIN2, CHST8, CSNK1G1, TBC1D5, GRIN2A, ST6GALNAC5, MTA3, MPPED1, COL24A1, DCAF5, RECK, IQCB1, PARP8, CDK13, TENM2, CDH22, MAP7, KCNH1, CLSTN2, MEF2C, LINGO2, ATRNL1, NMT1, DZIP3, KIAA1549L, SORBS2, APP, CFAP299, ANKS1B, KCNH7, CHCHD3, COP1, NRF1, PLEKHM3, SLIT3, FRMD3, EVL, CCDC88C, ZMYND8, CDH6, MLLT3, AK5, MTCL2, GAS2, TMEM108, SNX10, GPHN, NSD2, TESPA1, SGMS1, DNAH14, SYTL2, ERGIC1, PRRC2B, TMEM117, ATP8A1, RB1, RNF169, ARL15, IGFBP5, ANKRD17, SLC23A2, ZNF346, CACNA1A, CSMD2, CCDC149, SUPT3H, GABRB3, CCSER2, SCAMP1, DNAH5, USP12, NAA25, SLCO3A1, CYTH3, MAGI1, CHLSN, PITPNM3, SMAD2, ATP2B4, MBTD1, STARD3NL, DPYD, ELMO1, AVL9, SLC7A6, PGBD5, NPLOC4, PRKCB, PIGZ, SNED1, HACE1, SERPINI1, STAU2, LDB2, UGCG, ERC1, STRN, ARHGAP20, ARHGEF3, UNC5D, FSTL4, KIF16B, EIF4G3, CMIP, LRFN5, PRKCG, DAB1, NCOA2, GFOD1, HHIPL1, JARID2, PTPN2, AMPH, CAMTA1, MACO1, EPB41L3, NAV3, GDAP1L1, GALNT18, SLC1A6, SCMH1, PDE4D, CACNA2D3, SHTN1, SLC44A1, CCBE1, SMG6, GAPVD1, GRAMD1B, SYT1, RNF216, FAM168A, GGCT, SYN3, KCTD16, KCND2, ULK4, BACH2, PACRG, PDS5A, ADAMTS16, ADGRL2, TRHDE, SYNPO2, OSBPL3, TAB2, NKAIN1, DNMT3A, CALN1, CADM2, MBD5, L3MBTL4, UBN2, AAGAB, GPC6, GDAP1, FEZ1, PBX1, SLC12A2, CACNA1B, FGF14, CABIN1, EXOC4, CNTNAP2, NFIX, NCOR2, DOP1B, NELL2, KIRREL3, SIPA1L3, BTRC, DAB2IP, GPM6A, PGAP2, CDH2, FAM135B, GNAO1, SPPL3, ASIC2, KCNN2, RRAS2, CELF2, FBXL13, JMJD1C, CEP128, FARP1, EHBP1, PLXDC2, CACNB2, DCDC1, HIVEP2, CHRM3, TPM1, ZNF532, CPNE4, DCLK1, UNC80, MAST4, SHANK1, ST3GAL1, PLPP1, PLXNA4, EPHA5, FRMD4A, STAC, HERC3, TTC3, LMO7, SYNPO, CERS4, MGAT4C, TTBK2, CFDP1, PACS1, KMT2C, HECTD4, JAKMIP1, ANKRD27, RASGEF1B, PLEKHA7, SMYD3, ADK, CAMSAP3, LARP1B, MAP2K1, RBFOX1, GPATCH8, RAB6A, TENT4B, BMPR2, ACYP2, OXSR1, ROCK2, IL12RB2, UNC5A, ARHGEF12, STK39, SERPINE2, RGS17, R3HDM1, HIVEP3, DUSP26, PDE1A, ROBO2, CHN2, CACNA1D, RIMS2, PATJ, TCERG1, ADNP, GLT8D2, TMEM178B, FOXJ3, MYO16, SYBU, DMXL2, DIAPH1, FAM228B, RAPGEF2, P3H2, CAMK1D, DGKB, SLC39A14, EPHA6, SNX1, OSTF1, NALCN, CNNM1, SOS2, BSN, CDH12, SLMAP, CLIP1, GRID2, RALYL, ATP6V0A2, ZNF37A, RGS7, KCNG3, PKNOX2, SGSM1, KIFC3, NRXN1, ADAMTS17, KCNJ3, NRP1, CTNNA2, HSPA12A, NRCAM, FSD1L, MAPRE2, METTL15, TMEFF2, LIMCH1, CSMD3, CCDC62, RARB, DPP6, CACNB4, DTX4, TAF1B, SIPA1L1, ARID1A, FBXO28, TBL1XR1, KCTD7, TPST1, GRM5, SLC1A1, SEPTIN11, NGEF, QTMAN, STXBP5, INTS6, KCNIP4, IGSF11, SDK2, CACNA1C, GDA, PCSK2, BABAM2, MNT, BCL2L13, MARCHF1, MSH4, SLC35D4, ADAM22, ADAMTS10, FER, LRCH3, RGS6, FARS2, PRKAG2, LRRTM4, ATP8A2, ICA1, SCAPER, TULP4, CERT1, KCNJ6, CACNA2D1, MCF2L, CORO2B, XRN1, FGF12, AKAP11, PTBP3, ADGRL3, JAZF1, MYCBP2, BRWD1, PRKD2, DOK6, ME2, IMMP2L, RFX7, MAPK10, PLCB1, KSR2, CCDC88A, HIBCH, CLSTN3, RAB3C, MBNL1, GLT1D1, BRINP1, ZFAND3, TLN2, SLC44A5, EXT1, HK1, PCDH9, BTBD9, AGBL1, VTI1A, SCN2A, NETO1, ATG7, SSBP3, RNF150, GFRA2, BICD1, NOL4L, CTTNBP2, MEF2A, MRTFB, RASGRF1, TMEM132D, GAREM1, MGAT5, CLIP2, ANO10, MAGI2, BEAN1, PCDH7, GALNTL6, EBPL, NTM, SAMD12, MCTP1, NCAM1, LINGO1, ZSWIM6, KIF21B, ADCY9, PTPRD, GRID1, TERF1, CWC27, APBB2, RTN4, FBXW11, TRAPPC9, SNX4, HIP1, DIP2C, ADGRB3, SHANK2, SPIDR, SIK3, C2orf69, INSR, SHISA7, STK31, NRG1, FAM163A, CDC42BPA, SH3BP5, ROBO1, MAP3K5, KHDRBS2, LRCH1, ANO3, SPTB, CACNA1G, KCNK10, CFAP46, GALK2, RBFOX3, SECISBP2L, RBM25, NR2C2, EML1, GRAMD1C, IGSF21, NAA15, HDAC9, KIF21A, VPS13B, SLC39A11, GGA2, PPP3CB, TXNRD1, FAM78B, RFTN1, NFIB, TAFA2, DLGAP1, VPS13A, DGKH, LPP, DNAJA1, PHACTR1, GABRB1, ERC2, ITGA9, ATXN10, PSEN1, PANK3, CCDC91, RFX3, ARHGAP10, COBL, IQSEC1, CAMK2D, PPM1L, BRD10, RIMBP2, SEMA3C, MCU, ACTN4, UBAP2, FNIP2, DIPK2A, CADM1, AP3B1, HECW1, SNTG1, HMGCLL1, TBC1D19, RYR3, GLIS1, ADAMTS2, ST6GALNAC3, UNC13C, SPAG1, ATF2, NRXN3, PRKG1, CDH4, SPHKAP, ATXN1, NRXN2, EYS, MSH3, SDK1, KCNMA1, VGLL4, ASPH, PRR16, MARCHF4, RYR2, TTC7B, DENND1A, CEP89, KLHL23, CNTN1, NT5DC3, DPY19L2, MAPK1, CERS5, MIPOL1, TBC1D32, ATP9B, FAM171A1, CENPP, CDH13, TBC1D22A, ELOVL6, MYO9A, THSD4, MTMR12, ANO4, DOCK3, SIDT1, TTC28, ZZEF1, LSAMP, ARHGEF11, SH3PXD2A, ZBTB38, PAK5, SLC16A7, SUSD1, TTLL9, CREB5, EDIL3, RPH3A, PTGER3, FAM120A, KCNK2, RAI14, CYP27C1, MTUS2, RAB11FIP4, MAGI3, NOL4, KIAA0319, AGPAT4, PTK2, ZNF148, POLD3, SCRN1, KLHL29, CEP112, MFSD6, VKORC1L1, EIPR1, DSCAM, HIVEP1

Column: PCN-78-405-s001.xlsx-ST8-Nearest_gene_symbol
Genes (73): SSBP3, CHN2, NSD2, RIMBP2, CALN1, BRINP1, ADAMTS10, RICTOR, GRIN2A, CACNA1B, FAIM2, IGSF21, SYBU, RELT, SMAD7, SEPTIN11, MNT, LOXHD1, NFAT5, MYO10, RPL26, AIMP2, NCOR2, XRRA1, CNOT6L, HIVEP3, DAB1, PTPN2, ZCCHC24, SH3PXD2A, SH3BP5, TRIM66, KIFC3, FNIP2, TIAM2, ZNF462, RUNX1, RHOC, BMF, PLXDC2, ERC2, CARNS1, NFIX, ARHGAP31, IL12RB2, NOS2, TSHZ1, LRCH3, MAP3K12, DENND1A, UNC5A, CEMIP, ADCY9, CASC3, LMNA, FARP1, BAHCC1, HDGFL2, PLCB2, CORO2B, DUSP26, IGFBP5, USP53, GNAO1, TENM2, STRN, PRKAG2, CACNB4, LINGO1, GABBR2, CELF2, SORBS2, CACNA1G

Column: PCN-78-405-s001.xlsx-ST8-Linked_gene
Genes (73): MRPS25, STK33, TMEM59, USP53, BRINP1, MRTFB, LPCAT4, TSHZ1, RNF216, DENND1A, RAPGEFL1, ERC2, SLC38A10, HIVEP2, JARID2, CNGB1, IL12RB2, CACNA1B, PLXDC2, LRCH3, SRRM4, RICTOR, DYM, DAB1, CHN2, CARNS1, IGFBP5, SORBS2, NCK2, ARK2C, GRIN2A, CEMIP, RYR3, SYBU, TENM2, ARHGAP31, CALN1, WWP2, SGCD, MAP3K8, BASP1, GABBR2, ASIC2, TIAM2, FRAS1, FARP1, SEMA7A, CREBBP, IGSF21, CACNB4, PRMT8, RIMBP2, SEPTIN11, RASGRF1, NCOR2, LINGO1, TMEM130, HIVEP3, CELF2, MYH10, RUNX1, PRRC1, UNC5A, ZCCHC24, RAP1GAP, SESN3, ZNF462, DGKG, CORO2B, STRN, NOS2, FAIM2, RAPGEF5
